Gene lists read by software from the paper's tables and supplementary files (Rummagene). Names were converted to human gene symbols, whatever the organism studied; row order is not kept.

Genes (612): AAK1, ABCB1, ABCC3, ABCC4, ABCF1, ABR, ACACA, ACBD5, ACLY, ACO1, ACO2, ACSL3, ACSS2, ACTN1, ACTR8, ADAM9, ADD1, ADGRG6, ADRM1, AHCTF1, AHNAK, AKAP12, AKAP13, AKAP8, AKAP9, ALPK2, ANAPC1, ANAPC2, ANKRD17, ANLN, AP3D1, API5, ARHGAP1, ARHGAP29, ARHGEF2, ARLN, ATAD2, ATXN2L, BASP1, BAZ1A, BAZ1B, BCLAF1, BICC1, BICD2, BIN1, BLVRA, BLVRB, BMPR2, BOD1L1, BOP1, BPTF, BRD4, BSDC1, BZW1, BZW2, C11orf58, C12orf75, C8orf33, CALD1, CAMK1, CAP1, CASP3, CAST, CCAR1, CCDC50, CCDC6, CCDC86, CCDC88A, CCNH, CCNL1, CCPG1, CD44, CDC16, CDC40, CDCA7L, CDK12, CDK2, CEBPZ, CELF1, CENPF, CEP170, CHAF1A, CHAF1B, CHAMP1, CHD3, CHD4, CHERP, CHMP7, CHORDC1, CIAPIN1, CIT, CKAP4, CKAP5, CLASP1, CLIC4, CLNS1A, CLPTM1, CLPX, CLUH, COIL, COPA, CPNE3, CPSF2, CPSF4, CPSF7, CRYBG1, CSNK2B, CTNNB1, CTNND1, CTPS1, CUL4A, CUL4B, CUX1, CYB5B, DBNL, DBR1, DCAF1, DCBLD2, DDX10, DDX17, DDX18, DDX24, DDX39B, DDX3Y, DDX41, DDX54, DDX55, DHFR, DHX16, DHX30, DHX37, DHX57, DIDO1, DKC1, DLG1, DLG5, DNAJC7, DNMT1, DOCK7, DPF2, DPYSL3, DST, DUT, DYNC1H1, DYNC1I2, DYNC1LI2, EDC3, EEF1D, EEF1G, EEF2, EFHD2, EFR3A, EFTUD2, EGFR, EHBP1L1, EHMT1, EHMT2, EIF2A, EIF2S2, EIF3A, EIF3B, EIF3C, EIF3G, EIF3J, EIF4B, EIF4G1, EIF5, ELAC2, EMD, EML4, ENO1, EPB41, EPB41L3, EPHB2, EPS8, ERC1, ERCC6L, ESYT1, ESYT2, EXOC8, EXOSC7, EXOSC9, EZH2, FAM114A1, FAM169A, FAM234A, FANCD2, FARP1, FARSA, FASN, FKBP15, FKBP5, FLII, FLNA, FLNB, FLNC, FOXK1, FRMD6, FRYL, FTSJ3, FUBP1, FUBP3, FUNDC2, G3BP2, GBF1, GFPT1, GFPT2, GIGYF2, GLIPR2, GNL1, GNL2, GNL3, GOLGA3, GPI, GPKOW, GPRIN1, GPS1, GTF3C2, GTF3C3, GTPBP4, H1-10, H1-2, H1-4, H1-5, HACD3, HAT1, HCFC1, HDAC2, HDGF, HECTD1, HELLS, HERPUD1, HIRIP3, HKDC1, HLTF, HMGN1, HMOX1, HNF1B, HNRNPA0, HNRNPA3, HNRNPD, HNRNPU, HNRNPUL1, HS1BP3, HSPA4, HSPA4L, HSPB1, HSPD1, HSPH1, HTT, HUWE1, IFI16, IGDCC4, IGF2BP2, IGF2R, IGFBP3, IK, INCENP, INF2, INTS10, INTS13, IPO5, IQGAP1, IQGAP3, IRF2BP2, ITGB1, JUND, KANK2, KAT7, KDM2A, KHSRP, KIF11, KIF13B, KIF1A, KIF23, KIF2C, KIF3A, KIFAP3, KIRREL1, KNOP1, KNTC1, KRI1, LAD1, LARP4, LARP7, LAS1L, LBR, LEMD2, LGALS1, LIG1, LIMCH1, LRBA, LRRC47, LUC7L2, MACF1, MAP1B, MAP2K2, MAPK9, MARCKS, MARK2, MAVS, MCM3, MCM4, MCMBP, MED1, MET, MIER1, MKI67, MNAT1, MPDZ, MPHOSPH8, MRE11, MTA1, MTOR, MYBBP1A, MYEF2, MYH10, MYLK, NAA10, NAA15, NBR1, NCAM1, NCAPH, NCOA4, NCOA5, NCOA6, NCOR2, NDC1, NDRG1, NFKB1, NFXL1, NIBAN1, NIFK, NME2, NMT1, NOL10, NOL8, NOLC1, NSD2, NUCKS1, NUDCD3, NUFIP2, NUP107, NUP160, NUP205, NUP210, NUP50, OCIAD1, OGA, ORC1, OSBP, OSBPL1A, OSBPL3, OSBPL8, PABPC4, PACS1, PACSIN3, PAFAH1B2, PAPOLA, PARD6B, PAX8, PBK, PCM1, PCYT1B, PCYT2, PDCD11, PDCD5, PDHA2, PDLIM4, PDPK1, PDS5A, PDS5B, PEA15, PEDS1-UBE2V1, PEPD, PEX1, PEX14, PFKM, PFKP, PGD, PGRMC1, PGRMC2, PHAX, PHLDB2, PHRF1, PHYHIPL, PI4KA, PIEZO1, PIK3C2A, PINX1, PKN2, PLEC, PML, PNKP, PNN, PNPLA6, POLA1, POLDIP2, POLR1A, POLR1E, POLR1F, POLR1G, POLR2A, POLR3C, POP1, POU2F1, PPP1R9A, PPP2R5D, PRKAR2A, PRKCA, PRKDC, PSIP1, PSMD2, PSMG1, PTBP3, PTPN2, PTPRK, PUM1, PUM2, PURB, PWP1, PXN, PYM1, RAB10, RAB11FIP5, RAB3GAP2, RAB9A, RABGAP1, RAD23B, RALY, RANBP3, RAVER1, RB1, RBBP6, RBM10, RBM12B, RBM33, RBM39, RBM5, RBM8A, RBMX2, RECQL4, RECQL5, REEP3, REPS1, RETREG2, RFC1, RIC8A, RIF1, RNF213, RNH1, RPAP1, RPL18A, RPRD1A, RPS3, RPS3A, RPS5, RPS6KA1, RPS6KA3, RPS8, RPTOR, RRAS2, RRM2, RRP15, RRP9, RSF1, RSL1D1, SAE1, SAFB, SAFB2, SAMHD1, SCAF11, SCFD1, SCRIB, SDC2, SEC61B, SEC62, SEC63, SEPTIN11, SEPTIN7, SEPTIN9, SESN2, SF1, SF3A1, SF3B1, SF3B2, SFPQ, SGTA, SH3GL1, SHROOM2, SKP1, SLC16A1, SLC1A4, SLC2A1, SLC30A1, SLC35B2, SLC39A7, SLC4A1AP, SLC4A4, SMARCA5, SMARCC1, SMARCC2, SMC3, SMCHD1, SND1, SNW1, SNX2, SON, SORBS1, SPAG1, SPAG9, SPTAN1, SPTBN1, SQSTM1, SRBD1, SRFBP1, SRRM1, SSB, SSRP1, STARD3NL, STAT1, STAU1, STIM1, STK4, STMN1, STT3B, STX4, SUN2, SUPT5H, SURF2, SUZ12, SYNE2, SYNM, SYVN1, TAGLN2, TASOR, TAX1BP1, TBC1D15, TBC1D5, TBC1D9B, TFAM, TGOLN2, THUMPD1, TIMM8A, TJP1, TMEM201, TMEM245, TMEM40, TMX1, TNFAIP3, TNIP1, TNS3, TOP2A, TOP2B, TOR1AIP1, TP53BP1, TRA2A, TRIM56, TRIP12, TRMT61A, TTLL12, TXLNA, TXLNG, U2SURP, UBA1, UBE2O, UBR5, UFD1, UHRF1, USP10, USP14, USP15, USP19, USP36, USP7, USP9X, UTP11, UTP14A, UTP18, UTP25, UTP4, UTP6, VANGL1, VAPA, VAPB, VASP, VAT1, VCL, VIM, WDR11, WDR12, WDR33, WDR43, WDR46, WDR75, WDR77, XPC, XPO1, XRCC1, XRCC6, XRN2, YBX3, ZC3H4, ZCCHC8, ZFR, ZMYM2, ZMYM3, ZNF280C, ZNF326, ZNF346, ZNF638, ZPR1
Column: 41467_2024_54628_MOESM5_ESM.xlsx-combine-protein-phos-48-cluster-GeneName

Genes (407): AACS, ACAA2, ACACA, ACAT1, ACLY, ACO2, ACOT7, ACSF2, ACSL3, ACSS3, AFG3L2, AHCY, AHCYL1, AHNAK, AK2, AK3, AKAP8, AKR1A1, ALDH7A1, ANKFY1, ANP32E, ANXA4, ANXA5, ANXA6, AP1G1, AP2A2, API5, ARHGAP1, ARPC5, ATAD2, ATG3, ATP2B1, ATP5F1A, ATP5F1C, ATXN10, BAZ1A, BCLAF1, BDH1, BET1, BLVRA, BPHL, BPTF, BRD3, BRD4, C8orf33, CACYBP, CALR, CANX, CAP1, CARS2, CASP3, CAST, CCDC6, CCT2, CCT5, CCT6A, CCT7, CCT8, CDH6, CDK4, CEBPZ, CHERP, CLIC4, CLPB, CLPP, COLGALT1, COPA, COPG1, COPS2, COPZ1, CPNE3, CPSF1, CPSF4, CS, CSNK1D, CSRP1, CTH, CTNND1, CUL4B, DBT, DDA1, DDX17, DDX28, DDX39A, DDX39B, DDX3Y, DDX5, DDX51, DDX54, DDX56, DECR2, DHX15, DHX30, DIS3, DLD, DLST, DNAJC3, DNM2, DPYSL3, DUT, DYNC1H1, ECH1, ECHDC1, ECHS1, EDC3, EEA1, EEF1D, EEF1G, EEF2, EFHD2, EFTUD2, EIF3A, EIF3I, EIF4G1, EIF5, EMG1, ENO1, EP300, EPS8, ETFA, ETHE1, EXOSC10, EXOSC9, EZR, FAHD2A, FAM50A, FARSA, FASN, FKBP5, FLNA, FLNC, FTO, FUBP3, GARS1, GCLM, GDI2, GFPT2, GLDC, GLS, GLUD1, GMPR2, GNAI1, GNB1, GNE, GOT2, GPNMB, GPT2, GRB2, GTPBP4, H1-4, H1-5, H2AZ2, H2BC3, H6PD, HADHA, HAT1, HBS1L, HDLBP, HEATR1, HKDC1, HLTF, HMGCL, HMGN1, HNRNPA3, HNRNPL, HNRNPR, HNRNPU, HSD17B4, HSDL2, HSPA4, HSPA4L, HSPA5, HSPA8, HSPB1, HSPBP1, HUWE1, HYOU1, IARS1, IARS2, IDH2, IFI16, IFIT2, IGFBP3, IKBIP, ILK, INF2, IPO5, IPO7, IPO9, IQGAP1, ITGA3, ITGB1, IVD, KRR1, KYNU, LACTB, LACTB2, LAP3, LARS2, LASP1, LIAS, LRRC59, LSM12, LYAR, MAGOH, MAP1B, MAT2A, MCM5, MCM6, MCTS1, MECR, MED1, MIPEP, MIX23, MKI67, MRPL3, MRPL40, MSN, MTA2, MTHFD1, MTHFD2, MTPAP, MTPN, MYEF2, NAA10, NAA15, NANS, NARS1, NAT10, NCAPH, NIBAN2, NME2, NOL10, NOL11, NOLC1, NONO, NSF, NUCLEOLIN, NUDC, NUFIP2, NUP188, OGDH, P4HA1, P4HB, PABPC1, PABPC4, PARP1, PCID2, PCM1, PDCD11, PDCD5, PDE12, PDIA3, PDIA4, PDIA6, PDS5A, PDZD8, PEDS1-UBE2V1, PES1, PFKP, PFN1, PGD, PHAX, PHF5A, PHYH, PINX1, PLEC, PLRG1, PNKP, PNN, POLDIP2, POLR1A, POLR2A, POLR2B, PPM1G, PPP1CA, PPP1CB, PRKACA, PRKDC, PRPF19, PRPF31, PSIP1, PSMA5, PSMB1, PSMC3, PSMC6, PSMD14, PSMD2, PSMD6, PTBP1, PTBP3, PTGR1, PUF60, RAB10, RAB11FIP5, RAB14, RAB1B, RAD21, RALY, RANGAP1, RARS1, RBM19, RELA, REXO2, RHOA, RIF1, RPA2, RPL18A, RPL27, RPN1, RPS19, RPS21, RPS3, RPS3A, RRP12, RRP15, RSF1, SAE1, SAFB, SAP30BP, SCP2, SEL1L, SERPINH1, SF3A1, SF3B1, SF3B3, SHMT1, SHMT2, SLC25A11, SLC25A24, SLC25A3, SLC30A1, SMARCC2, SMC3, SMCHD1, SND1, SNX5, SNX6, SON, SPAG9, SPTAN1, SPTBN1, SPTLC1, SQOR, SQSTM1, SRBD1, SRPRA, SSB, SSBP1, SSRP1, STAT1, STIP1, STT3A, STT3B, SUCLG2, SUPT16H, SYNE2, TAF15, TBC1D8B, TBL3, TECR, TFRC, TGM2, THUMPD1, TMED10, TMED9, TNFAIP3, TOP1, TP53BP1, TPX2, TRAP1, TRIR, TRMT10C, TRMU, TRNT1, TSN, TTC4, TUBA1C, TXNDC5, TXNRD1, U2SURP, UFL1, UGGT1, UGGT2, UHRF1, USO1, USP5, USP9X, UTP20, UTP23, VAPB, VDAC3, VIM, WARS1, WDR3, WDR36, WDR6, WDR91, XPO1, XRCC1, XRCC6, XRN2, YARS1, YBX3, YTHDF3, ZC3H15, ZMPSTE24
Column: 41467_2024_54628_MOESM5_ESM.xlsx-combine-protein-acyl-48-cluster-GeneName

Genes (129): ABL1, ACTR2, ACVR2B, AKT1, ARAF, ATM, ATR, AURKA, AURKB, BLK, CAMK2A, CAMK2B, CAMK2D, CAMK2G, CAMK4, CDK1, CDK14, CDK2, CDK3, CDK4, CDK5, CDK6, CDK7, CDK9, CHEK1, CHEK2, CHUK, CLK1, CLK2, CSNK1A1, CSNK1D, CSNK1E, CSNK1G2, CSNK2A1, CSNK2A2, DAPK1, DMPK, EIF2AK2, FGR, GRK1, GRK2, GSK3A, GSK3B, HCK, HIPK2, IKBKB, LYN, MAK, MAP2K1, MAP2K2, MAP2K3, MAP2K4, MAP2K5, MAP2K6, MAP2K7, MAP3K5, MAP3K6, MAP4K4, MAPK1, MAPK10, MAPK11, MAPK12, MAPK13, MAPK14, MAPK15, MAPK3, MAPK7, MAPK8, MAPK9, MAPKAPK2, MAPKAPK3, MAPKAPK5, MARK1, MARK2, MARK3, MARK4, MOK, MTOR, NEK2, NLK, NME1, PAK1, PAK2, PAK3, PAK4, PBK, PDK1, PDK2, PDK3, PDK4, PIM1, PKD1, PLK1, PLK3, PLK4, PRKAA2, PRKACA, PRKACB, PRKACG, PRKCA, PRKCB, PRKCD, PRKCE, PRKCG, PRKCH, PRKCI, PRKCQ, PRKCZ, PRKD1, PRKD2, PRKDC, PRKG1, PRKG2, RAF1, RET, ROCK1, ROCK2, RPS6KA1, RPS6KA2, RPS6KA3, RPS6KB1, RPS6KB2, SRC, TGFBR2, TLK1, TTK, VRK1, WEE1, YES1
Column: 41467_2024_54628_MOESM6_ESM.xlsx-Kinase-Substrate_Links_2h-Kinase_Gene; 41467_2024_54628_MOESM7_ESM.xlsx-KSEA_Kinase_Scores_2h-Kinase_Gene

Genes (145): ACIN1, ADAM17, ANKLE2, ARHGEF12, BCLAF1, BLVRA, BMPR2, BRD4, CAD, CCDC6, CCNK, CDC23, CDC5L, CDH2, CDK12, CDK13, CDK2, CHAF1B, CHD4, CLASP1, CSNK2B, CTNNA1, CTNNB1, CTNND1, DNMT1, EEF2, EGFR, EIF2S2, EIF3B, EIF4B, EIF5B, ELAVL1, EMD, EPB41L1, EPS15, FOSL2, GORASP2, HMOX1, HNRNPA0, HNRNPA1, HNRNPD, HSPB1, IGF2R, ILKAP, INTS10, ITPR3, IVNS1ABP, IWS1, JUN, JUNB, JUND, KIF11, KIF13B, KIF23, LEO1, LIG1, LMNA, LMNB1, MAP1B, MAP2K2, MAPK14, MCM4, METTL1, MICALL1, MPZL1, NCAPG, NCBP1, NHERF1, NIFK, NME1, NPM1, NUCKS1, NUMA1, NUP153, NUP214, OCLN, OSBPL3, PAK2, PDHA2, PI4KA, PKP2, PNN, POLR1G, PPFIA1, PPHLN1, PPP1R12A, PPP2R5D, PTPN1, PTPN14, PXN, RAB8A, RAI14, RANBP2, RB1, RBBP6, RBM15, RCC1, RPLP2, RPS6KA3, RRP15, RRP1B, SERBP1, SETD2, SF3B1, SLC12A4, SLK, SLTM, SMARCC2, SNAP23, SND1, SNIP1, SNX1, SNX2, SPAG9, SQSTM1, SRRM2, STARD3NL, STIM1, STK10, STMN1, SUPT5H, TACC3, TAGLN2, TALDO1, TBC1D1, TCEA1, TCOF1, TERF2IP, THRAP3, TJP1, TLN1, TNFAIP3, TOP2A, TP53BP1, TP53BP2, TPR, TRIM56, UBA1, UBTF, USP14, USP16, VASP, VIM, WDR77, XPO1
Column: 41467_2024_54628_MOESM6_ESM.xlsx-Kinase-Substrate_Links_2h-Substrate_Gene

Genes (113): ABL1, ACVR2B, AKT1, AKT2, AKT3, ARAF, ATM, AURKA, AURKB, BRAF, CAMK1, CAMK2A, CAMK2B, CAMK2D, CAMK2G, CAMK4, CDK1, CDK14, CDK2, CDK5, CDK7, CDK9, CHEK1, CHUK, CILK1, CLK1, CLK2, CLK4, CSNK1A1, CSNK1D, CSNK1G2, CSNK2A1, CSNK2A2, DAPK1, DMPK, EIF2AK2, GRK1, GRK2, GRK3, GRK4, GRK5, GRK7, GSK3A, GSK3B, HIPK1, HIPK2, IKBKB, LYN, MAK, MAP2K1, MAP2K2, MAP2K4, MAP2K5, MAP2K6, MAP4K4, MAPK1, MAPK10, MAPK11, MAPK12, MAPK13, MAPK14, MAPK3, MAPK7, MAPK8, MAPK9, MAPKAPK5, MARK3, MTOR, NEK2, NLK, NUAK1, PAK1, PAK2, PAK3, PAK5, PDK1, PIM1, PIM2, PIM3, PKD1, PLK1, PLK2, PLK4, PRKAA2, PRKACA, PRKACB, PRKACG, PRKCA, PRKCB, PRKCD, PRKCE, PRKCG, PRKCH, PRKCI, PRKCQ, PRKCZ, PRKD1, PRKD2, PRKDC, PRKG1, PRKG2, RAF1, ROCK1, ROCK2, RPS6KA1, RPS6KA2, RPS6KA3, RPS6KB1, SRC, TLK1, TTK, UHMK1, WEE1
Column: 41467_2024_54628_MOESM6_ESM.xlsx-Kinase-Substrate_Links_6h-Kinase_Gene; 41467_2024_54628_MOESM7_ESM.xlsx-KSEA_Kinase_Scores_6h-Kinase_Gene

Genes (101): ABCB1, ACIN1, ADD1, ANKLE2, ANP32B, BAD, BASP1, BCLAF1, CAD, CDK2, CHAF1B, CHD4, CLIP1, CLK4, CLTA, CRIP2, CSNK2B, CTNNB1, CTNND1, CTTN, DDX24, DDX52, EEF2, EGFR, EIF2S2, EMD, EPB41L1, EPB41L2, EPS15, GLYR1, GORASP2, HMGA1, HNRNPA1, HSPB1, IWS1, JUND, KIF23, KIF5B, LIG1, LMNA, LMNB1, LMNB2, LNPEP, LYAR, MAP1B, MAP2K2, MPZL1, MYLK, NAP1L4, NCAPG, NPM1, NUCKS1, NUMA1, NUP107, NUP214, OSBPL3, PARVA, PCM1, PIK3C2A, PKP2, PML, PNN, PPP1CB, PPP1R12A, PRKAR2A, PSEN1, PTPN1, PXN, PYCR1, RAB8A, RANBP2, RBBP6, RBM15, SERBP1, SETD2, SNAP23, SNX1, SQSTM1, SRRM2, SSRP1, STK10, STMN1, SUPT5H, SYMPK, SYVN1, TAGLN2, TCEA1, THRAP3, TJP1, TLN1, TOP2A, TP53BP1, TP53BP2, UBE4B, USP14, USP39, VAMP3, VASP, VIM, XPO1, ZC3H14
Column: 41467_2024_54628_MOESM6_ESM.xlsx-Kinase-Substrate_Links_6h-Substrate_Gene

Genes (129): ABL1, ACVR2B, AKT1, AKT2, AKT3, ARAF, ATM, ATR, AURKA, AURKB, BLK, BRAF, CAMK1D, CAMK2A, CAMK2B, CAMK2D, CAMK2G, CAMK4, CDK1, CDK14, CDK2, CDK3, CDK4, CDK5, CDK6, CDK7, CDK9, CHEK1, CHUK, CLK1, CLK2, CLK4, CSNK1A1, CSNK1D, CSNK1E, CSNK1G2, CSNK2A1, CSNK2A2, DAPK1, DMPK, EIF2AK2, FGR, GRK1, GRK2, GRK4, GSK3A, GSK3B, HCK, HIPK1, HIPK2, IKBKB, IRAK1, LATS1, LIMK1, LIMK2, LYN, MAK, MAP2K1, MAP2K2, MAP2K3, MAP2K4, MAP2K5, MAP2K6, MAP2K7, MAP3K5, MAP3K6, MAP4K4, MAPK1, MAPK10, MAPK11, MAPK13, MAPK14, MAPK3, MAPK7, MAPK8, MAPK9, MTOR, NEK2, NEK6, NLK, NUAK1, PAK1, PAK2, PAK3, PAK4, PAK5, PDK1, PIM1, PIM2, PIM3, PKD1, PLK1, PLK2, PLK4, PRKAA1, PRKAA2, PRKACA, PRKACB, PRKACG, PRKCA, PRKCB, PRKCD, PRKCE, PRKCG, PRKCH, PRKCI, PRKCQ, PRKCZ, PRKD1, PRKD2, PRKDC, PRKG1, PRKG2, RAF1, RET, ROCK1, ROCK2, RPS6KA1, RPS6KA2, RPS6KA3, RPS6KB1, RPS6KB2, SRC, STK38, TGFBR2, TLK1, TTK, WEE1, YES1
Column: 41467_2024_54628_MOESM6_ESM.xlsx-Kinase-Substrate_Links_12h-Kinase_Gene; 41467_2024_54628_MOESM7_ESM.xlsx-KSEA_Kinase_Scores_12h-Kinase_Gene

Genes (143): ACACA, ACIN1, ACLY, ADD3, ANAPC5, ANKLE2, ANP32B, ARHGEF12, BAD, BASP1, BCLAF1, BLVRA, BRD4, CAD, CCNK, CCNL1, CDC23, CDC5L, CDK12, CDK13, CDK2, CDK7, CHAF1B, CLK4, CRIP2, CTNNB1, CTNND1, DDX24, DDX52, DNMT1, DSTN, DYNC1LI2, EEF2, EGFR, EIF2S2, EIF3B, EIF4B, EIF5B, EMD, EPB41L1, EPS15, FLNA, FOSL2, FXR1, GATAD2B, GLYR1, GORASP2, GTF2F2, HNRNPA1, HNRNPD, HNRNPUL1, HSP90AB1, HSPA4, ILF3, IQGAP1, ITPR3, IWS1, JUNB, KIF23, KPNA2, LASP1, LIG1, LMNA, LYAR, MAP1B, MAP2K2, MAPK14, MICALL1, MPZL1, MYLK, NCAPG, NCOA5, NIFK, NOTCH2, NPM1, NUCKS1, NUMA1, NUP107, NUP153, NUP214, NUP88, OSBPL3, PARVA, PCM1, PHF6, PLCB3, PML, PNN, PPHLN1, PPP1CB, PPP1R12A, PSMF1, PTPN1, RAB8A, RANBP2, RB1, RBBP6, RBM15, RBM17, RPS3, RPS6KA3, RRM2, SEC31A, SERBP1, SETD2, SF3B1, SF3B2, SIN3A, SLC12A4, SLTM, SMARCC2, SNAP23, SNX1, SNX2, SPTBN1, SQSTM1, SRRM2, SRSF9, SSRP1, STAT3, STK10, STMN1, SUN2, SUPT5H, SYVN1, TACC3, TAGLN2, TCEA1, THRAP3, TJP1, TOP1, TOP2A, TP53BP1, TPR, TRIM56, UBA1, UBTF, UHRF1, VASP, VCL, VIM, XRCC6, YAP1
Column: 41467_2024_54628_MOESM6_ESM.xlsx-Kinase-Substrate_Links_12h-Substrate_Gene

Genes (140): ABL1, ACVR2B, AKT1, AKT2, AKT3, ARAF, ATM, ATR, AURKA, AURKB, BRAF, CAMK1, CAMK1D, CAMK2A, CAMK2B, CAMK2D, CAMK2G, CAMK4, CDK1, CDK2, CDK3, CDK4, CDK5, CDK6, CDK7, CDK9, CHEK1, CHUK, CILK1, CLK1, CLK2, CLK4, CSNK1A1, CSNK1D, CSNK1E, CSNK1G2, CSNK2A1, CSNK2A2, DAPK1, DMPK, EGFR, EIF2AK2, ERBB2, GRK1, GRK2, GRK3, GRK4, GRK5, GRK7, GSK3A, GSK3B, HIPK1, HIPK2, IKBKB, INSR, JAK2, LATS1, LCK, LIMK1, LIMK2, LYN, MAK, MAP2K1, MAP2K2, MAP2K3, MAP2K4, MAP2K5, MAP2K6, MAP2K7, MAP4K4, MAPK1, MAPK10, MAPK11, MAPK12, MAPK13, MAPK14, MAPK3, MAPK7, MAPK8, MAPK9, MAPKAPK2, MAPKAPK3, MAPKAPK5, MARK3, MET, MINK1, MTOR, NEK2, NLK, NUAK1, PAK1, PAK2, PAK3, PAK4, PAK5, PDK1, PDK2, PIM1, PIM2, PIM3, PKD1, PLK1, PLK2, PLK4, PRKAA1, PRKAA2, PRKACA, PRKACB, PRKACG, PRKCA, PRKCB, PRKCD, PRKCE, PRKCG, PRKCH, PRKCI, PRKCQ, PRKCZ, PRKD1, PRKD2, PRKDC, PRKG1, PRKG2, RAF1, RET, ROCK1, ROCK2, RPS6KA1, RPS6KA2, RPS6KA3, RPS6KB1, SGK1, SRC, STK11, STK38, TGFBR2, TTK, UHMK1, WEE1, YES1
Column: 41467_2024_54628_MOESM6_ESM.xlsx-Kinase-Substrate_Links_24h-Kinase_Gene; 41467_2024_54628_MOESM7_ESM.xlsx-KSEA_Kinase_Scores_24h-Kinase_Gene

Genes (199): ABI1, ACACA, ACIN1, ACLY, ADD3, AKAP8, ANAPC1, ANAPC5, ANKLE2, ANP32B, ARHGEF12, BAD, BAZ1B, BCLAF1, BLVRA, BRD4, CAD, CAMSAP2, CAPZA2, CCNH, CCNL1, CDC16, CDC23, CDK12, CDK13, CDK2, CHAF1B, CHD4, CKAP5, CLK4, CRIP2, CSNK2B, CTNNA1, CTNNB1, CTNND1, DDX52, DKC1, DNMT1, DSTN, DYNC1LI2, EEF2, EFHD2, EGFR, EIF2S2, EIF3B, EIF4B, EIF5B, ELAVL1, EMD, ENO1, EPB41L1, EPB41L2, ERC1, EZH2, FKBP5, FLNA, FLNC, FOSL2, FXR1, GLYR1, GTF2F2, GTF3C2, HDAC2, HMGCS1, HNRNPA1, HNRNPH1, HNRNPU, HNRNPUL1, HSPA4, HSPB1, IGF2R, IQGAP1, IVNS1ABP, IWS1, JUNB, JUND, KIF23, KIF5B, LASP1, LEO1, LIG1, LMNA, LMNB1, LRWD1, LYAR, MAP1B, MAP2K2, MAPK1, MAPK14, MAPK3, MCM4, MKI67, MNAT1, MPZL1, MSH6, MTDH, MTOR, MYH9, MYLK, NAP1L4, NBR1, NCAPG, NCBP1, NCOA5, NCOR2, NDRG1, NFKB2, NOTCH2, NPM1, NSFL1C, NUCKS1, NUMA1, NUP107, NUP214, OCLN, OSBPL3, PACSIN3, PAK2, PBK, PCM1, PDCD5, PHF6, PHIP, PI4KA, PIK3C2A, PKP2, PLCB3, PML, PNN, POLDIP3, PPP1CB, PPP1R12A, PRKAA2, PRKAR2A, PRKDC, PSMD11, PTPN1, PURB, RAB8A, RANBP2, RB1, RBBP6, RBM15, RBM17, RCC1, RPLP2, RPS3, RPTOR, RRAS2, RRP1B, RSF1, SERBP1, SF3B1, SF3B2, SGTA, SIN3A, SLC12A4, SLTM, SMARCC2, SMC3, SND1, SNIP1, SNW1, SNX1, SNX2, SPTBN1, SQSTM1, SRFBP1, SRRM2, SRSF9, SSRP1, ST13, STMN1, STX4, SUN2, SUPT6H, SUZ12, SYMPK, SYVN1, TACC3, TBC1D1, TCEA1, TERF2IP, THRAP3, TJP1, TLN1, TOP2A, TP53BP1, TPR, TRA2B, UBTF, USP14, VASP, VCL, VIM, WDR77, XPO1, XRCC1, YAP1
Column: 41467_2024_54628_MOESM6_ESM.xlsx-Kinase-Substrate_Links_24h-Substrate_Gene

Genes (135): ABL1, ACTR2, ACVR2B, AKT1, AKT2, AKT3, ARAF, ATM, ATR, AURKA, AURKB, BRAF, CAMK1, CAMK2A, CAMK2B, CAMK2D, CAMK2G, CAMK4, CDK1, CDK14, CDK2, CDK3, CDK4, CDK5, CDK6, CDK7, CDK9, CHEK1, CHUK, CILK1, CLK1, CLK2, CSNK1A1, CSNK1D, CSNK1E, CSNK1G2, CSNK2A1, CSNK2A2, DAPK1, DMPK, EIF2AK2, GRK1, GRK2, GRK3, GRK5, GRK7, GSK3A, GSK3B, HIPK1, HIPK2, IKBKB, LATS1, LIMK1, LIMK2, LYN, MAK, MAP2K1, MAP2K2, MAP2K3, MAP2K4, MAP2K5, MAP2K6, MAP2K7, MAP4K4, MAPK1, MAPK10, MAPK11, MAPK12, MAPK13, MAPK14, MAPK3, MAPK7, MAPK8, MAPK9, MAPKAPK2, MAPKAPK5, MARK2, MINK1, MTOR, NEK2, NEK6, NLK, PAK1, PAK2, PAK3, PAK4, PAK5, PAK6, PDK1, PDK2, PDK3, PDK4, PIM1, PIM2, PIM3, PKD1, PLK1, PLK2, PLK4, PRKAA1, PRKAA2, PRKACA, PRKACB, PRKACG, PRKCA, PRKCB, PRKCD, PRKCE, PRKCG, PRKCH, PRKCI, PRKCQ, PRKCZ, PRKD1, PRKD2, PRKDC, PRKG1, PRKG2, RAF1, ROCK1, ROCK2, RPS6KA1, RPS6KA2, RPS6KA3, RPS6KB1, SGK1, SRPK1, STK11, STK38, TGFBR2, TLK1, TRPM6, TTK, UHMK1, WEE1
Column: 41467_2024_54628_MOESM6_ESM.xlsx-Kinase-Substrate_Links_48h-Kinase_Gene; 41467_2024_54628_MOESM7_ESM.xlsx-KSEA_Kinase_Scores_48h-Kinase_Gene

Genes (269): ABCB1, ACACA, ACIN1, ACLY, ADD3, AKAP12, AKAP8, ANAPC1, ANKLE2, ANXA1, API5, ARF1, ARHGEF12, ASAP1, BAD, BASP1, BCLAF1, BLVRA, BMPR2, BRD4, CAD, CALD1, CAMSAP2, CAPZA2, CASP3, CCDC6, CCNH, CCNK, CCNL1, CD2AP, CDC16, CDK12, CDK13, CDK2, CDK7, CHAF1B, CHD4, CKAP5, CLTA, CRIP2, CRKL, CSNK2B, CTNNA1, CTNNB1, CTNND1, CTR9, CTTN, DBN1, DCP1A, DDX24, DKC1, DNMT1, DPF2, DSTN, DUT, DYNC1LI1, DYNC1LI2, EEF2, EFHD2, EGFR, EIF2S2, EIF3A, EIF3B, EIF3C, EIF4B, EIF5, EIF5B, ELAVL1, EMD, ENO1, EPB41L1, EPB41L2, EPS15L1, ERC1, EZH2, FASN, FKBP5, FLNA, FLNC, FOSL2, FXR1, G3BP2, GABARAPL2, GATAD2A, GFPT1, GLYR1, GOLGB1, GORASP2, GTF2I, GTF3C1, GTF3C2, GYS1, HDAC2, HMGA1, HMOX1, HNF1B, HNRNPA0, HNRNPA1, HNRNPD, HNRNPU, HNRNPUL1, HSP90AB1, HSPA4, HSPB1, HUWE1, IGF2R, ILF3, INTS10, IQGAP1, ITPR3, IVNS1ABP, IWS1, JUND, KIF13B, KIF23, KIF2C, KIF5B, LEO1, LIG1, LMNA, LMNB1, LRWD1, MAP1B, MAP2K2, MAPK14, MARCKS, MAVS, MCM4, MICALL1, MKI67, MNAT1, MPZL1, MTDH, MTOR, MYEF2, MYH10, MYLK, NAP1L4, NBR1, NCAPH, NCBP1, NCOA5, NCOR2, NDRG1, NF1, NHERF1, NIFK, NMT1, NPM1, NSFL1C, NUCKS1, NUMA1, NUP107, NUP153, NUP214, NUP98, PACSIN3, PAK2, PARD6B, PARVA, PBK, PCF11, PCM1, PDCD5, PDHA2, PDS5B, PEA15, PHF6, PHIP, PI4K2A, PI4KA, PIK3C2A, PKN2, PML, PNKP, PNN, POLDIP3, POLR1G, PPP1R12A, PPP2R5D, PRKAA2, PRKAB1, PRKAB2, PRKAR2A, PRKDC, PSMD11, PTPN1, PURB, PXN, RAD23B, RAI14, RALY, RANBP2, RB1, RBBP6, RBM15, RBM17, RPLP2, RPS3, RPS6KA3, RPS8, RPTOR, RRAS2, RRM2, RRP15, RRP1B, SAFB, SAFB2, SEC31A, SERBP1, SF1, SF3B1, SF3B2, SGTA, SH3GL1, SIN3A, SLTM, SMARCC2, SMC3, SNAP23, SND1, SNIP1, SNW1, SNX1, SNX2, SON, SP3, SPAG9, SQSTM1, SRFBP1, SRRM2, SRSF1, SSRP1, STAT1, STIM1, STMN1, STX4, SUN2, SUPT5H, SUZ12, SYMPK, SYVN1, TAGLN2, TBC1D1, TCEA1, TERF2IP, TFAM, THRAP3, TJP1, TLN1, TNFAIP3, TOP2A, TP53BP1, TPR, TRA2B, TRIM28, UBA1, UBTF, USP14, USP39, VASP, VCL, VCP, VIM, WDR77, XPO1, XRCC1, XRCC6, YAP1
Column: 41467_2024_54628_MOESM6_ESM.xlsx-Kinase-Substrate_Links_48h-Substrate_Gene

Genes (55): ABCB7, ACOX1, AFG3L2, AK3, ATAD3A, CANX, CAP1, CCT7, CTNND1, CTSB, DDX17, DDX28, DYNC1H1, DYNC1LI1, EEF2, EFHD2, ENO1, EXOSC9, FASN, FLNC, GDI2, HEATR1, HKDC1, HNRNPA3, HSP90AB1, HSPA5, KHDRBS1, KIF5B, LAP3, LASP1, LETM1, NAPA, NARS1, NOL11, PABPC4, PARVA, PDCD5, PDCD6IP, PDIA3, PLOD3, PRKDC, RAB7A, RPN1, RRP12, RSF1, SDF2, SQOR, STAT1, SYNE2, TFRC, TRMT10C, UBQLN1, USO1, VDAC3, YWHAE
Column: 41467_2024_54628_MOESM8_ESM.xlsx-Significant_changed_acetylation-Gene_name

Genes (5): CXCL10, CXCL8, GAPDH, IL1A, IL6
Column: 41467_2024_54628_MOESM12_ESM.xlsx-Sheet1-Unnamed_1

Paper: PMC11608235
